Paper: PMC6445858
Gene lists read by software from the paper's tables and supplementary files (Rummagene). Names were converted to human gene symbols, whatever the organism studied; row order is not kept.

Column: fphar-10-00308.nxml--Gene_name
Caption: experimental evidence shows that GILZ interacts with several transcription factors and cellular signaling pathways (**Table 1**)  GILZ protein binding partnersJUNFOSNFKB2 (p52)NFKB1 (p65)RAF1RASSCNN1BMYOD1HDAC2HDAC1UBE2ISUMO1CASP8SGK1TP53MDM2PU.1
Genes (14): SPI1 CASP8 MYOD1 HDAC1 HDAC2 FOS MDM2 RAF1 SUMO1 UBE2I JUN TP53 SCNN1B SGK1
